Paper: PMC12501034
Gene lists read by software from the paper's tables and supplementary files (Rummagene). Names were converted to human gene symbols, whatever the organism studied; row order is not kept.

Column: 41598_2025_18483_MOESM1_ESM.docx-1-PCG
Genes (13): MT-ATP6, MT-ATP8, MT-CO1, MT-CO2, MT-CO3, MT-CYB, MT-ND1, MT-ND2, MT-ND3, MT-ND4, MT-ND4L, MT-ND5, MT-ND6
